Gene lists read by software from the paper's tables and supplementary files (Rummagene). Names were converted to human gene symbols, whatever the organism studied; row order is not kept.

Genes (2020): AACS, AAK1, AARS2, AATF, ABCA1, ABCA13, ABCA4, ABCA6, ABCA8, ABCA9, ABCB1, ABCB5, ABCC11, ABCC6, ABCC9, ABCD2, ABCF2, ABCG4, ABHD14B, ABLIM3, ABR, ACAD11, ACAN, ACCSL, ACE2, ACER3, ACOT4, ACSS1, ACTG2, ACTR6, ACTRT1, ADAD2, ADAM17, ADAM30, ADAM8, ADAMTS17, ADAMTS18, ADAMTS3, ADAMTS7, ADAMTSL1, ADAMTSL4, ADARB2, ADCY1, ADCY4, ADGB, ADGRA2, ADGRA3, ADGRB1, ADGRG2, ADGRL1, ADGRV1, ADH4, ADIG, AFAP1L1, AFDN, AFF2, AFG2A, AFP, AGAP2, AGBL4, AGO1, AGTR2, AGXT, AHI1, AHNAK, AHNAK2, AHRR, AK5, AKAP8, AKT3, ALCAM, ALDH1A2, ALDH1L2, ALDOA, ALG9, ALMS1, ALOX15, AMBP, AMDHD1, AMER3, AMOTL1, AMPH, AMY2A, ANK2, ANK3, ANKFN1, ANKK1, ANKRD11, ANKRD13A, ANKRD26, ANKRD30A, ANKRD30B, ANKRD34B, ANKRD39, ANKRD9, ANKUB1, ANO4, ANO5, ANP32B, AOC3, APBA1, APBA2, APC, APCS, APOB, APOL6, ARFGEF3, ARHGAP21, ARHGAP25, ARHGAP28, ARHGAP29, ARHGAP32, ARHGAP33, ARHGAP9, ARHGEF10L, ARHGEF11, ARHGEF19, ARHGEF33, ARHGEF38, ARID1B, ARID4A, ARK2N, ARMC3, ARMCX5, ARPC1A, ARPP21, ARSG, ART5, AS3MT, ASB10, ASCC1, ASIC1, ASIC3, ASPG, ASXL1, ASXL3, ATF5, ATF7IP, ATG13, ATG9A, ATG9B, ATM, ATP10B, ATP13A4, ATP1A1, ATP1A3, ATP1B1, ATP4A, ATP6AP2, ATP6V0A2, ATP6V0A4, ATP6V0B, ATP7B, ATP8A1, ATP9A, ATP9B, ATR, ATRIP, ATRN, AVPR1B, AXIN2, B4GALT2, BACE2, BACH2, BAG2, BAG3, BAG5, BAG6, BATF2, BAZ2B, BBS9, BCAT1, BCL11A, BCL2L13, BCL9L, BDP1, BEND4, BEST2, BGN, BHLHE40, BHMT, BIRC2, BLM, BLOC1S6, BLTP1, BLTP2, BMAL2, BMP1, BMP7, BMPR1B, BOC, BOD1L1, BPIFA1, BRD4, BRD9, BRINP1, BRINP3, BRME1, BRPF3, BRWD1, BRWD3, BSN, BUB1, C10orf71, C13orf42, C16orf96, C18orf63, C1QA, C1orf198, C2CD2L, C2CD4C, C3, C6orf118, C6orf136, C7, C9, CA10, CABIN1, CACNA1B, CACNA1E, CACNA1F, CACNA1I, CACNA1S, CACNA2D1, CACNA2D3, CACNA2D4, CADM4, CALCOCO2, CALCRL, CAMSAP1, CAMSAP3, CAND1, CAP2, CAPN13, CAPS2, CAPSL, CARS1, CASP3, CASS4, CATSPERE, CATSPERT, CC2D1A, CCDC121, CCDC13, CCDC136, CCDC141, CCDC150, CCDC197, CCDC27, CCDC39, CCDC42, CCDC54, CCDC59, CCDC61, CCDC70, CCDC71L, CCDC73, CCDC8, CCDC88B, CCDC88C, CCER1, CCIN, CCKAR, CCNA1, CCNE2, CCR9, CD163, CD163L1, CD1C, CD200R1L, CD300A, CD300C, CD320, CD3G, CDAN1, CDC16, CDC25C, CDC27, CDC42, CDC42BPG, CDC73, CDCP1, CDCP2, CDH11, CDH13, CDH19, CDH2, CDH23, CDH24, CDH26, CDH6, CDH9, CDHR2, CDHR4, CDHR5, CDK10, CDK12, CDK3, CDK5RAP2, CDK5RAP3, CDKL2, CDON, CEACAM1, CEACAM16, CEACAM20, CELSR2, CELSR3, CEP104, CEP112, CEP72, CEP85, CEP89, CERS6, CFAP100, CFAP184, CFAP20DC, CFAP221, CFAP46, CFAP54, CFB, CFHR4, CFHR5, CHD1, CHD3, CHD5, CHD6, CHEK1, CHEK2, CHERP, CHGB, CHIC1, CHKB, CHMP2A, CHRAC1, CHRNA9, CHRNB2, CHRND, CHTF18, CIBAR1, CIC, CIMAP1B, CIMAP1D, CKAP5, CLCN4, CLDN11, CLEC5A, CLEC7A, CLIP1, CLIP3, CLK4, CLNK, CLSTN2, CLTCL1, CLVS1, CMTM5, CMYA5, CNBD1, CNGB3, CNKSR1, CNKSR2, CNKSR3, CNOT10, CNOT3, CNOT8, CNST, CNTN1, CNTN3, CNTN6, CNTNAP4, CNTNAP5, COBL, COG1, COG7, COIL, COL10A1, COL11A1, COL16A1, COL18A1, COL19A1, COL1A2, COL20A1, COL21A1, COL24A1, COL26A1, COL27A1, COL2A1, COL4A3, COL4A5, COL4A6, COL5A2, COL5A3, COL6A1, COL6A6, COL7A1, COL8A1, COL9A2, COLGALT2, COPG1, COPS7A, COPS7B, COPZ1, COQ8B, CORO7, CP, CPLANE1, CPN2, CPNE2, CPNE6, CPOX, CPSF1, CREB3L1, CRHR1, CRISP1, CRISP2, CROCC, CRYBB1, CRYBB3, CRYBG2, CSAD, CSE1L, CSF2RB, CSK, CSMD1, CSMD3, CSNK1D, CSPG4, CSRNP3, CSTF3, CTIF, CTLA4, CTRL, CTTN, CTTNBP2, CUBN, CUL7, CWC22, CWF19L2, CXCL14, CYBB, CYP11A1, CYP24A1, CYP2B6, CYP2C19, CYP2C8, CYP2C9, CYTH4, DAAM2, DACH1, DAGLA, DAPK3, DAW1, DCAF1, DCBLD1, DCC, DCHS2, DCST1, DDB1, DELE1, DENND1A, DENND3, DENND4C, DEPDC1B, DES, DGKI, DGUOK, DHX30, DHX40, DIDO1, DIP2A, DIPK2B, DIRAS2, DLC1, DLEC1, DLG4, DMBT1, DMBX1, DMWD, DNA2, DNAAF11, DNAH1, DNAH11, DNAH12, DNAH14, DNAH17, DNAH2, DNAH3, DNAH5, DNAH7, DNAH9, DNAJB7, DNAJC18, DNAL1, DNMT1, DNTTIP1, DOCK1, DOCK4, DOCK5, DOCK7, DOCK8, DOP1A, DOP1B, DOT1L, DPP8, DPPA2, DPYSL2, DRC10, DRD5, DSCAM, DSCAML1, DSCC1, DSEL, DSG4, DSPP, DST, DTNA, DTNB, DUS1L, DUS3L, DUSP15, DYNC1H1, DYNC2H1, DYRK4, DYSF, DYTN, DZANK1, DZIP1, EBF1, ECE2, ECEL1, ECT2, EDAR, EDNRB, EEA1, EEF1A2, EEPD1, EFR3B, EGFR, EHHADH, EHMT2, EIF1AD, EIF2D, EIF3B, EIF4B, EIF4E, ELAC2, ELAVL4, ELF1, ELK1, ELOVL1, ELP6, ENAM, ENG, ENO3, ENPEP, ENPP1, ENPP2, ENPP7, ENTHD1, ENTPD2, ENTPD5, ENTREP2, EP400, EPB41L4B, EPDR1, EPHA3, EPHA6, EPO, EPPIN-WFDC6, EPPK1, EPRS1, EPS8L2, EPS8L3, EPX, ERBB2, ERCC2, ERCC6L2, ERG28, ERGIC1, ERICH2, ERICH3, ERN1, ERN2, ERV3-1, ESAM, ESPL1, ESYT1, ETFA, EVA1A, EVI2B, EXD3, EXO1, EXO5, EXOC7, EXPH5, EXTL2, EYA4, EYS, EZHIP, F13B, F2RL3, F5, F8, FABP9, FAH, FAM117B, FAM167A, FAM167B, FAM184B, FAM193A, FAM234B, FAM3A, FAM47C, FAM47E, FAM9C, FARP1, FASLG, FASTKD1, FAT2, FAT3, FAT4, FBLN7, FBN1, FBN2, FBXL13, FBXL15, FBXO2, FBXO40, FBXO45, FCF1, FCN1, FCRL2, FCRL6, FCSK, FDXACB1, FGF16, FGF9, FGFR1, FHIP1A, FHL5, FIG4, FIGLA, FKBPL, FLG, FLG2, FLII, FLNB, FLNC, FLOT2, FMN1, FMN2, FNDC1, FNDC3A, FOXC2, FOXI1, FOXN1, FPR3, FRAS1, FREM1, FREM2, FREM3, FRMPD2, FRMPD4, FRY, FSHB, FSIP2, FTO, FUS, FUT2, FUT9, FXN, FZD10, FZD9, GABBR1, GABBR2, GABPB1, GABRA5, GALNS, GALNT13, GALNT16, GALNT9, GALR1, GARRE1, GAST, GATA2, GBP3, GBP4, GBX1, GCA, GCLM, GCN1, GCNT2, GCSAML, GDA, GDF3, GDPD2, GFRA1, GGA2, GGA3, GJA4, GLB1L2, GLDN, GLI2, GLRA1, GMNC, GNA15, GNAT2, GNAZ, GNB3, GNL3L, GNRH1, GOLGB1, GPATCH2L, GPATCH8, GPC6, GPNMB, GPR12, GPR137, GPR155, GPR158, GPR17, GPR179, GPR35, GRB7, GREB1L, GRHL3, GRID1, GRID2, GRIK2, GRIK5, GRIN2A, GRIN3A, GRM4, GSAP, GSDME, GTF2IRD1, GTPBP3, GUCY2D, GYS2, HARS1, HAT1, HAUS1, HBD, HCN4, HDX, HEG1, HEPH, HERC2, HERC6, HFE, HFM1, HHLA1, HHLA2, HIC2, HIF3A, HINFP, HIRA, HIVEP1, HIVEP3, HK2, HMBOX1, HMGA2, HMGXB4, HOATZ, HORMAD2, HOXC4, HOXD11, HPS3, HRG, HS6ST2, HSD11B2, HSD17B14, HSD3B7, HSPA12A, HSPA13, HSPA8, HSPD1, HTR3A, HTR7, HUWE1, HYOU1, ICOS, IFT74, IGBP1, IGDCC4, IGF2BP2, IGF2BP3, IGFN1, IGSF1, IGSF10, IGSF5, IGSF9B, IL12RB2, IL17RA, IL17RC, IL17RD, IL19, IL1RAPL1, IL1RAPL2, IL2RB, IL3RA, ILDR1, IMMP2L, ING1, INPP5B, INPP5D, INS, INS-IGF2, INSR, INTS1, INTS5, INTS7, IPO5, IQCJ-SCHIP1, IRAK1BP1, IRF2BPL, IRF3, IRF8, IRX2, IRX4, ITGA1, ITGA10, ITGA2B, ITGA8, ITGAD, ITGAX, ITGB1BP1, ITIH3, ITIH5, ITPA, ITPK1, ITPRID2, ITPRIPL1, IYD, JAK1, JAK3, JAM2, JARID2, JPH2, JPH3, KALRN, KANK2, KANSL1, KAT2A, KAT6A, KAT6B, KATNIP, KBTBD7, KCNA2, KCNA4, KCNA5, KCNA6, KCNA7, KCND1, KCNE3, KCNG1, KCNH6, KCNH7, KCNH8, KCNJ1, KCNJ8, KCNMB1, KCNQ1, KCNQ4, KCTD3, KDM4B, KDM4E, KDM5D, KIAA0232, KIAA0825, KIAA1549, KIF15, KIF17, KIF1A, KIF2B, KIF2C, KIF4B, KIF5C, KIFC3, KLHL10, KLHL25, KLHL26, KLHL4, KLHL42, KMT2A, KMT2C, KMT2D, KNDC1, KPNA1, KRT27, KRT32, KRT85, KRTAP10-11, KRTAP13-2, KRTAP24-1, KYAT1, L1CAM, L1TD1, LACTBL1, LAIR1, LAMA2, LAMA4, LAMB1, LAMB4, LAMC3, LARGE1, LARP1B, LCA5, LCA5L, LCP2, LDB2, LDB3, LDHD, LFNG, LGALS14, LHCGR, LHFPL1, LIFR, LIG3, LILRA1, LILRA2, LILRA4, LINGO1, LMBR1, LMBRD2, LMO7, LMOD1, LMTK2, LOXL3, LPIN2, LPXN, LRBA, LRCH3, LRFN1, LRFN4, LRIG3, LRIT1, LRP1B, LRP4, LRP6, LRRC18, LRRC30, LRRC4B, LRRC63, LRRC8C, LRRFIP1, LRRK1, LRRK2, LRRTM3, LRRTM4, LRTM3, LTA4H, LTB, LTBP2, LTV1, LY75-CD302, LYAR, MACF1, MAD2L2, MADD, MAEL, MAGEA12, MAGEB5, MAGEB6, MAGEL2, MALRD1, MAN2A2, MAN2B2, MANBA, MAP1A, MAP1B, MAP1S, MAP2K7, MAP3K14, MAP4K2, MAPK4, MAPKAPK3, MAPT, MARCHF1, MASP1, MASP2, MAST1, MAST2, MATK, MAZ, MBIP, MC2R, MCM2, MCM5, MCOLN2, MDFIC, MDH2, ME1, MED12L, MED13, MEFV, MEGF10, MEGF6, MEP1B, MEPE, METTL27, MEX3D, MFGE8, MFN2, MFSD11, MGA, MGAM, MGAT5B, MIA3, MIB2, MICAL2, MICAL3, MICB, MIDEAS, MIEF1, MIEF2, MIER2, MIGA1, MIGA2, MISP, MKI67, MKRN3, MLC1, MLXIP, MMAA, MME, MMP16, MMP26, MMP7, MNDA, MNT, MON1B, MON2, MPDU1, MPEG1, MPO, MPP7, MPRIP, MRC2, MRM2, MROH2B, MROH7, MRPL19, MRPL22, MRPL28, MRPL49, MRPS10, MRPS31, MS4A14, MS4A7, MSANTD2, MSI1, MSLN, MSR1, MSRB3, MST1R, MTA2, MTCL2, MTHFD1L, MTMR3, MTOR, MUC16, MUC17, MUC19, MUC2, MUC22, MUC5AC, MUC6, MX2, MXRA5, MYBL2, MYBPC2, MYBPC3, MYH1, MYH14, MYH15, MYH2, MYH3, MYLK, MYO15A, MYO16, MYO18B, MYO1B, MYO1C, MYO1D, MYO5A, MYO5B, MYOM2, MYOM3, MYOZ3, N4BP2L2, NAA16, NAALADL2, NACA, NACAD, NADSYN1, NALCN, NAP1L1, NAT9, NBEAL2, NBPF3, NCAPD2, NCAPH, NCOA1, NCOA7, NCOR2, NCR1, NDST4, NDUFA7, NDUFAF4, NDUFB9, NEB, NEBL, NECTIN3, NEK6, NELFB, NETO1, NEU2, NF1, NFATC4, NFE2L1, NFXL1, NGDN, NIBAN2, NKD2, NKRF, NKX6-1, NLGN2, NLRC4, NLRP1, NLRP10, NLRP13, NLRP2, NLRP3, NLRP7, NLRP8, NLRP9, NME8, NMRAL1, NOL6, NOL9, NOS1AP, NOTCH1, NOTCH2, NOVA1, NPAS3, NPHS1, NPLOC4, NR3C2, NR5A1, NR6A1, NRAP, NRF1, NRG3, NRG4, NRK, NRP2, NRSN2, NRXN2, NRXN3, NSUN2, NTMT1, NTN3, NUCB1, NUDT14, NUF2, NUGGC, NUP107, NUP210, NUP210L, NUP214, NUP93, NWD1, NWD2, NYAP2, NYNRIN, OASL, OBSL1, OGDHL, OGFR, OLFM1, OPALIN, OPCML, OPLAH, OPN5, OPRM1, OPTC, OPTN, OR10A4, OR10AG1, OR10H4, OR10K1, OR10P1, OR10W1, OR11H6, OR13G1, OR14A16, OR14A2, OR1G1, OR1L8, OR1N1, OR1N2, OR2AG2, OR2AP1, OR2C3, OR2F1, OR2M2, OR2T7, OR2W1, OR2Y1, OR4A47, OR4C3, OR4D2, OR4F15, OR4K14, OR4K5, OR4M1, OR4M2, OR4X1, OR51A7, OR51I2, OR52B6, OR52L1, OR56A1, OR5A1, OR5AC2, OR5AN1, OR5B12, OR5B17, OR5B2, OR5D13, OR5D18, OR5H6, OR5I1, OR5M1, OR5M9, OR6C3, OR6K3, OR6N1, OR7C1, OR8B12, OR8G1, OR8H1, OR8H3, OR8J3, ORC1, OS9, OSBPL5, OSBPL6, OTOF, OTOGL, OTOR, OTULINL, P2RX1, P2RY6, P3H3, P4HTM, PABPC1L, PACS1, PAEP, PAGE4, PAK1, PAK1IP1, PANX2, PAPPA, PAPPA2, PARD3, PARP15, PASD1, PASK, PATE2, PAX3, PAX7, PCARE, PCDH17, PCDH9, PCDHA11, PCDHA13, PCDHA5, PCDHB1, PCDHB7, PCDHGA1, PCDHGA11, PCDHGA12, PCDHGA3, PCDHGA4, PCK2, PCLO, PCM1, PCMTD1, PCNT, PDCD2L, PDE11A, PDE1B, PDE4A, PDE4D, PDGFRA, PDHA2, PDIA2, PDIK1L, PDK4, PDRG1, PDXK, PDZD2, PDZD8, PDZRN3, PEAK3, PEG3, PEMT, PEPD, PEX6, PFDN5, PFKP, PGAP1, PGD, PGGHG, PGK2, PGM1, PHC2, PHEX, PHF20, PHF21B, PHF8, PHLDB3, PHRF1, PHYKPL, PI4KA, PIAS3, PIGQ, PIK3AP1, PIK3CG, PIKFYVE, PIP, PIP4K2A, PITX2, PIWIL4, PKD1, PKD1L2, PKHD1, PKHD1L1, PKMYT1, PLA2G4C, PLA2G4D, PLA2G4F, PLAGL2, PLCB1, PLCD1, PLCD3, PLCD4, PLCH1, PLD5, PLEC, PLEKHA4, PLG, PLIN5, PLPPR4, PLXNA2, PLXNA3, PLXNA4, PLXND1, PNLIPRP1, PNMA8B, PNPLA1, POC5, POFUT1, POGZ, POLR2A, POLR2D, POLR3C, POLRMT, POM121L2, POMGNT1, POMP, POSTN, POU1F1, POU2F2, POU3F3, POU4F2, POU5F1B, POU5F2, PPFIA2, PPFIA3, PPIG, PPIL2, PPL, PPM1M, PPP1R12C, PPP1R16A, PPP1R16B, PPP1R17, PPP1R2, PPP1R3A, PPP1R9A, PRCC, PRDM1, PRDM14, PRDM8, PRDX3, PREP, PREX1, PREX2, PRICKLE2, PRIM2, PRKAR1A, PRKCE, PRKCSH, PRKN, PRMT5, PROCR, PROK2, PROKR1, PROKR2, PROS1, PRR16, PRR23A, PRR32, PRRC2C, PRSS53, PRTFDC1, PRUNE2, PSG3, PSMB10, PSMB7, PSMD8, PSTPIP2, PTDSS1, PTER, PTPN1, PTPN22, PTPN5, PTPRB, PTPRD, PTPRE, PTPRH, PTPRK, PTPRM, PTPRT, PTPRU, PTPRZ1, PUDP, PWWP3B, QPCT, QPCTL, QRSL1, QSOX2, RAB11FIP1, RAB11FIP5, RAB37, RAB40B, RAD50, RAI2, RALGAPA1, RALGPS2, RANBP10, RANBP6, RASD2, RASEF, RASIP1, RASSF2, RB1CC1, RBM10, RBM12, RBM15B, RBM19, RBM20, RBM23, RBM38, RCBTB2, RCOR1, RCOR3, RECK, RELN, REPIN1, RFLNA, RFT1, RFTN2, RFX5, RGCC, RGS12, RGS6, RGS7, RHOBTB1, RIMBP2, RIMS1, RIN3, RIPK4, RIPOR2, RMDN2, RNF123, RNF13, RNF152, RNF19A, RNF208, RNF213, ROR1, RORA, ROS1, RP1, RPA1, RPGRIP1, RPGRIP1L, RPL18, RPRD2, RPRM, RPS4Y2, RPS6KA4, RRAS2, RRBP1, RRP12, RTL1, RTL3, RTN1, RUNX1, RUNX2, RXFP2, RYR1, RYR2, RYR3, S1PR2, SACK1B, SACK1H, SALL1, SALL3, SAMD7, SAT1, SATB2, SAXO4, SCARA5, SCN11A, SCN1A, SCN2A, SCN3A, SCN4A, SCN5A, SCN7A, SCN9A, SCYL2, SDC1, SDK1, SEC16A, SEC16B, SEC23IP, SELP, SEMA3D, SEMA4F, SEMA5B, SEMA6C, SEPTIN1, SEPTIN9, SERAC1, SERINC1, SERPINA1, SERPINA10, SERPINA4, SERPINA9, SERPINB11, SERPINB13, SERPINF2, SERPINI2, SERTM1, SETBP1, SETD1B, SETD5, SEZ6L, SEZ6L2, SF3A2, SF3B2, SF3B4, SFMBT2, SFTPB, SFXN5, SGCE, SH2B2, SH2D2A, SH3BP2, SH3PXD2A, SH3PXD2B, SH3RF1, SH3TC2, SHANK1, SHCBP1, SHISA8, SHOC1, SHPK, SI, SIDT2, SIGLEC15, SIN3A, SIPA1L2, SIRPD, SIRT3, SKIC2, SLC12A3, SLC13A2, SLC15A2, SLC16A1, SLC16A14, SLC16A9, SLC17A6, SLC17A8, SLC17A9, SLC19A1, SLC19A3, SLC1A6, SLC22A11, SLC25A10, SLC25A15, SLC25A2, SLC26A4, SLC27A4, SLC28A1, SLC2A1, SLC2A11, SLC2A12, SLC30A1, SLC30A10, SLC35E1, SLC35F1, SLC38A10, SLC38A3, SLC43A1, SLC43A2, SLC44A3, SLC46A3, SLC4A10, SLC4A5, SLC4A8, SLC5A1, SLC5A12, SLC5A5, SLC5A7, SLC6A16, SLC6A18, SLC8A3, SLC8B1, SLC9C2, SLCO1C1, SLCO3A1, SLIT1, SLIT2, SLITRK2, SLITRK3, SLK, SLX4, SMARCA4, SMG1, SMOC1, SMPDL3B, SMTN, SMYD1, SNAP25, SNAP91, SNAPC1, SNAPC2, SNAPC4, SNRPN, SNTB2, SNURF, SNX20, SOCS3, SORBS2, SORCS1, SORL1, SOX6, SP110, SPARCL1, SPATA3, SPATA9, SPECC1L, SPEF2, SPEG, SPG7, SPHKAP, SPIDR, SPINK4, SPMIP7, SPMIP9, SPNS2, SPOCD1, SPRR3, SPRY3, SPTA1, SPTB, SPTBN1, SPTBN5, SQSTM1, SRGAP1, SRL, SRP72, SRPK1, SSC5D, ST3GAL3, ST6GAL1, ST6GALNAC2, ST8SIA3, ST8SIA6, STAB1, STAB2, STAP1, STARD9, STAT1, STC2, STEAP3, STK39, STX8, STXBP2, STXBP5, STXBP5L, SUCO, SUFU, SULF1, SULT1E1, SUSD2, SVEP1, SYDE1, SYNDIG1, SYNE1, SYNE2, SYNJ1, SYNPR, SYT7, SYTL4, TAC3, TACR3, TAF1C, TAF1L, TAOK3, TAS2R5, TBC1D1, TBC1D2B, TBC1D30, TBCEL, TBCK, TBL3, TBX15, TBX18, TBX3, TC2N, TCEA3, TCF7L2, TCFL5, TCOF1, TCP11L1, TDRD15, TDRD6, TECPR1, TEKT4, TELO2, TENM1, TEX26, TEX29, TFCP2L1, TFRC, TG, TGFBRAP1, TGM1, TGM6, THADA, THEMIS, THRB, THSD7A, THSD7B, TIMM8A, TIMP4, TINAGL1, TJP1, TLE4, TLN2, TLNRD1, TLR9, TMBIM4, TMC1, TMC5, TMC8, TMCC1, TMCO1, TMEM132D, TMEM169, TMEM170B, TMEM225, TMEM260, TMEM38B, TMEM63B, TMEM63C, TMEM64, TMEM87B, TMEM8B, TMF1, TMPO, TMPRSS4, TMPRSS6, TMPRSS7, TNFRSF8, TNIK, TNNI3K, TNRC18, TNXB, TOMM40, TP53, TP63, TPO, TPRG1L, TPSD1, TPTE2, TRAF2, TRAF7, TRAM1, TRANK1, TRDN, TREML1, TRHR, TRIM35, TRIM41, TRIM49B, TRIM50, TRIM69, TRIM77, TRIOBP, TRMT2B, TRMT44, TROAP, TRPA1, TRPM6, TRPS1, TRPT1, TRPV1, TRRAP, TSC22D4, TSHR, TSHZ1, TSNAXIP1, TSPAN1, TSPAN17, TSPAN19, TSPAN32, TSPOAP1, TSPYL2, TSR3, TSSC4, TTC24, TTC28, TTC38, TTC5, TTLL6, TTLL9, TTN, TTYH3, TUBA1A, TUBB3, TULP4, TXLNG, TXNDC11, TXNL4A, TYMP, UBA6, UBR4, UBTF, UCN3, UGGT2, UGT2A3, UMODL1, UNC13A, UNC13C, UNC45B, UNC5C, UNC79, UNC80, UNK, UPF2, UPK1A, UPK3A, UQCRH, UROC1, USH1G, USH2A, USP1, USP11, USP20, USP29, USP32, USP34, USP43, USP6NL, USPL1, UTP25, UTRN, VAC14, VARS1, VCAM1, VCAN, VDR, VENTX, VILL, VLDLR, VPS11, VPS13B, VPS13D, VPS26B, VPS33A, VPS33B, VPS50, VSTM2A, VSX2, VWA1, VWA5B2, WARS1, WAS, WBP1L, WBP2NL, WDFY3, WDR43, WDR62, WDR70, WDR87, WDR97, WEE2, WFDC3, WFDC8, WIPF1, WNK1, WNK2, WNT8A, WRAP53, WRN, XAB2, XCR1, XIRP2, XKR4, XPC, XRN2, YES1, YTHDC2, YY1, ZAN, ZAP70, ZBTB7C, ZC3H11A, ZC3H13, ZC3H15, ZC3HAV1, ZCCHC12, ZDHHC11B, ZDHHC21, ZDHHC3, ZFAND2A, ZFAND2B, ZFAND4, ZFAT, ZFHX3, ZFP36L2, ZFP64, ZFP82, ZFPM1, ZFTA, ZIC4, ZKSCAN1, ZKSCAN2, ZMYM2, ZMYND15, ZNF10, ZNF134, ZNF185, ZNF205, ZNF211, ZNF229, ZNF23, ZNF248, ZNF264, ZNF280B, ZNF284, ZNF318, ZNF324B, ZNF354C, ZNF362, ZNF365, ZNF385B, ZNF394, ZNF423, ZNF425, ZNF469, ZNF471, ZNF503, ZNF512B, ZNF530, ZNF534, ZNF536, ZNF541, ZNF547, ZNF552, ZNF567, ZNF568, ZNF57, ZNF598, ZNF600, ZNF616, ZNF618, ZNF622, ZNF641, ZNF664, ZNF667, ZNF678, ZNF684, ZNF687, ZNF697, ZNF700, ZNF736, ZNF74, ZNF746, ZNF749, ZNF776, ZNF780B, ZNF79, ZNF804A, ZNF823, ZNF878, ZNF880, ZSCAN1, ZSCAN23, ZSCAN5C, ZSWIM5, ZSWIM9
Column: 41467_2025_65687_MOESM6_ESM.xlsx-D56_Face_Biopsy-Hugo_Symbol

Genes (535): ABCB1, ABL1, ABL2, ACVR1, ACVR1B, ACVR2A, ADGRA2, AJUBA, AKT1, AKT2, AKT3, ALDH7A1, ALK, AMER1, APC, APOBEC3G, AR, ARAF, ARFRP1, ARHGAP35, ARID1A, ARID1B, ARID2, ARID5B, ASH2L, ASXL1, ASXL2, ATF1, ATM, ATR, ATRX, ATXN1, AURKA, AURKB, AXIN1, AXIN2, AXL, B4GALT3, BAP1, BARD1, BCL10, BCL11B, BCL2, BCL2A1, BCL2L12, BCL2L2, BCL6, BCOR, BCORL1, BIRC3, BLM, BRAF, BRCA1, BRCA2, BRD4, BRIP1, BTK, CALR, CARD11, CBFB, CBL, CCN6, CCND1, CCND2, CCND3, CCNE1, CCNQ, CD163L1, CD274, CD79A, CD79B, CDC42, CDC73, CDH1, CDH2, CDH20, CDH4, CDH5, CDK12, CDK4, CDK6, CDK8, CDKN1A, CDKN1B, CDKN2A, CDKN2B, CDKN2C, CEBPA, CHD4, CHEK1, CHEK2, CIC, CILK1, CKS1B, CLDN18, COL1A1, COL2A1, CREBBP, CRKL, CRLF2, CSF1R, CSF3R, CTCF, CTNNA1, CTNNB1, CUL3, CUX1, CXCR4, CYLD, CYP2C8, CYP2D6, CYP3A4, CYP3A5, DAXX, DCC, DDIT3, DDR2, DDX3X, DICER1, DNMT3A, DOT1L, DPYD, DUSP2, DUSP4, DUSP6, DYNC1I1, EBF1, EDNRB, EGFR, EGR3, EIF1AX, EIF4A2, ELF3, EMSY, EP300, EPCAM, EPHA3, EPHA5, EPHA6, EPHA7, EPHB1, EPHB4, EPHB6, EPPK1, ERBB2, ERBB3, ERBB4, ERCC2, ERCC6L, ERG, ESPL1, ESR1, ESR2, ETS1, ETV6, EWSR1, EZH1, EZH2, FANCA, FANCC, FANCD2, FANCE, FANCF, FANCG, FANCL, FBXO43, FBXW7, FGF10, FGF14, FGF19, FGF23, FGF3, FGF4, FGF6, FGFR1, FGFR2, FGFR3, FGFR4, FH, FHIT, FKBP9, FLCN, FLT1, FLT3, FLT4, FOXA1, FOXA2, FOXL2, FOXO1, FOXO3, FOXP1, FOXP4, FSIP1, FUBP1, FUS, FYN, GAB2, GAK, GATA1, GATA2, GATA3, GID4, GIGYF2, GIPC3, GLI1, GLI2, GNA11, GNA13, GNAQ, GNAS, GPSM1, GRIN2A, GRM3, GSK3A, GSK3B, GSTP1, GTF2I, GUCY1A2, H1-2, H3-3A, H3-3B, H3-5, H3C2, HDAC9, HGF, HIF1A, HLA-A, HNF1A, HOXA3, HOXB13, HRAS, HSP90AA1, HSPA2, HSPA5, ID3, IDH1, IDH2, IGF1R, IGF2R, IKBKE, IKZF1, IKZF2, IKZF3, IL36A, IL7R, INHBA, INSR, IRF4, IRS2, JAK1, JAK2, JAK3, JAZF1, JUN, KAT6A, KDM5A, KDM5C, KDM6A, KDR, KEAP1, KIT, KLF4, KLHL6, KMT2A, KMT2B, KMT2C, KMT2D, KRAS, LARS1, LEF1, LIFR, LRP1B, LRP6, LRRK2, LTK, MAF, MAFB, MAP2K1, MAP2K2, MAP2K4, MAP3K1, MAP3K2, MAP3K5, MAP3K7, MAP3K9, MAPK1, MAPK8IP1, MCL1, MCTP1, MDM2, MDM4, MECOM, MED12, MEF2B, MEN1, MET, MGA, MITF, MLH1, MPL, MRAS, MRE11, MSH2, MSH6, MTOR, MUTYH, MYB, MYBL1, MYC, MYCL, MYCN, MYD88, MYH9, NAV3, NBN, NCOR1, NF1, NF2, NFE2L2, NFE2L3, NFKBIA, NFKBIE, NIPBL, NKX2-1, NOTCH1, NOTCH2, NOTCH3, NOTCH4, NPM1, NRAS, NSD1, NSD2, NT5C2, NTRK1, NTRK2, NTRK3, NUP93, NUP98, NUTM1, OR5L1, PAK3, PALB2, PAX3, PAX5, PAX8, PBRM1, PCBP1, PDCD1LG2, PDGFB, PDGFRA, PDGFRB, PDK1, PDPK1, PDS5B, PHF6, PHLPP2, PIK3CA, PIK3CG, PIK3R1, PIK3R2, PIM1, PKHD1, PLCG1, PLCH2, PMS2, POLD1, POLE, POLQ, POT1, POU3F2, PPM1D, PPP2R1A, PPP6C, PRDM1, PRKACA, PRKAR1A, PRKCA, PRKDC, PRSS1, PRX, PTCH1, PTCH2, PTEN, PTK2B, PTPN1, PTPN11, PTPRD, PTPRK, PTPRT, PYDC2, RAC1, RAC2, RAD21, RAD50, RAD51, RAD51C, RAD51D, RAF1, RARA, RASA1, RB1, RBM10, REL, RELA, RET, RHEB, RHOA, RHOT1, RICTOR, RIT1, RNF43, ROS1, RPL22, RPL5, RPTOR, RRAS, RRAS2, RUNX1, RUNX1T1, SDHA, SDHB, SDHC, SDHD, SETBP1, SETD2, SF3B1, SGK1, SH2B3, SHH, SHOC2, SIN3A, SLITRK6, SMAD2, SMAD3, SMAD4, SMARCA2, SMARCA4, SMARCB1, SMC1A, SMC3, SMG7, SMO, SNX31, SOCS1, SOS1, SOS2, SOX10, SOX17, SOX2, SOX9, SPEN, SPOP, SPRED1, SPRY1, SPRY2, SPRY4, SPTA1, SRC, SRSF2, SS18, STAG1, STAG2, STAT3, STAT4, STAT5A, STAT5B, STAT6, STK11, SUFU, SUZ12, TACC1, TADA1, TADA2B, TAF1, TAS2R60, TBL1XR1, TBX22, TBX3, TCF3, TCF4, TCF7L2, TCL1A, TENT5C, TERT, TET2, TFE3, TFEB, TGFBR2, TLR4, TMPRSS2, TNC, TNFAIP3, TNFRSF14, TNKS, TNKS2, TOP1, TP53, TP63, TPMT, TRAF7, TRPM1, TRPM3, TRRAP, TSC1, TSC2, TSHR, TSHZ2, TSHZ3, TSPY1, U2AF1, UGT1A1, UGT1A7, USP6, USP7, USP9X, VAT1L, VEZF1, VHL, WAPL, WHR1, WRN, WT1, XPO1, XRCC2, XRCC3, XRCC5, XRCC6, YAP1, YWHAE, ZFHX3, ZMYM3, ZNF217, ZNF668, ZNF703, ZRSR2
Column: 41467_2025_65687_MOESM8_ESM.xlsx-v_3_0TargetGenes-Unnamed_1

Genes (612): A2ML1, ABCB1, ABCD1, ABL1, ABL2, ABTB3, ACAT1, ACVR1, ACVR1B, ACVR2A, ADAMTS17, ADARB2, ADGRA2, ADGRV1, AIMP2, AJUBA, AKT1, AKT2, AKT3, ALDH7A1, ALK, AMER1, ANKRD55, ANO2, APC, APOBEC3G, AR, ARAF, ARFRP1, ARHGAP35, ARID1A, ARID1B, ARID2, ARID5B, ARSG, ASH2L, ASIC2, ASTN1, ASXL1, ASXL2, ASZ1, ATF7, ATM, ATR, ATRX, ATXN1, AURKB, AXIN1, AXIN2, AXL, B4GALT3, BAP1, BARD1, BAZ2A, BCL10, BCL11B, BCL2A1, BCL2L12, BCOR, BCORL1, BIN3, BIRC3, BLM, BRAF, BRCA1, BRCA2, BRD4, BRIP1, BTK, BUD31, CACNA1B, CACNA1S, CALR, CARD11, CBFB, CBL, CCDC146, CCDC61, CCDC7, CCND1, CCND3, CCNE1, CD163L1, CD79A, CDC73, CDH1, CDH2, CDH20, CDH4, CDH5, CDK12, CDK4, CDK8, CDKN2A, CDKN2C, CEBPA, CECR2, CHD4, CHEK1, CHEK2, CHRM3, CIC, CILK1, CLDN18, CLYBL, CNTNAP2, COL1A1, COL2A1, COL4A2, CREBBP, CRKL, CRLS1, CSF1R, CSF3R, CSMD3, CTCF, CTNNA1, CTNNA2, CTNNB1, CUL3, CUX1, CXCR4, CYLD, CYP2C19, CYP2C8, CYP2D6, CYP3A4, CYP3A5, DCC, DDIT3, DDR2, DDX3X, DEFB121, DICER1, DLG2, DMD, DNMT3A, DOK6, DOT1L, DPP6, DPYD, DUSP4, DUSP6, DYNC1I1, EBF1, EDA, EDNRB, EGFR, EGR3, EIF4A2, ELF3, EMSY, ENTREP1, EP300, EPCAM, EPHA3, EPHA5, EPHA6, EPHA7, EPHB1, EPHB4, EPHB6, EPPK1, ERBB2, ERBB3, ERBB4, ERCC2, ERCC6L, ERG, ESPL1, ESR1, ESR2, ETV6, EWSR1, EZH1, EZH2, FAF1, FANCA, FANCC, FANCD2, FANCE, FANCG, FANCL, FBXO43, FBXW7, FCRL5, FGF10, FGF13, FGF14, FGF19, FGF23, FGF3, FGF4, FGF6, FGFR1, FGFR2, FGFR3, FGFR4, FGGY, FH, FHIT, FKBP9, FLCN, FLT1, FLT3, FLT4, FOXA1, FOXA2, FOXO1, FOXP1, FSIP1, FUBP1, FUS, FYN, GAB2, GABRR2, GAK, GATA1, GATA2, GATA3, GID4, GIGYF2, GIPC3, GLI1, GLI2, GNA11, GNAQ, GNAS, GPHN, GPR156, GPSM1, GRIA1, GRIN2A, GRM3, GRM7, GSK3A, GSK3B, GSTP1, GTF2I, GUCY1A2, H1-2, H2BC5, H3-5, H3C2, HDAC4, HDAC9, HGF, HIF1A, HMCN1, HNF1A, HOXA3, HOXB13, HRAS, HS3ST3A1, HSP90AA1, HSPA2, HSPA5, IDH1, IDH2, IGF1R, IGF2R, IKBKE, IKZF1, IKZF2, IKZF3, IL36A, IL4, IL7R, INSR, IQCJ-SCHIP1, IRF3, IRF4, IRS2, ITGA9, JAK1, JAK2, JAK3, JAKMIP2, JAZF1, KAT6A, KATNBL1, KCNB1, KCNJ13, KDM5A, KDM5C, KDM6A, KDR, KEAP1, KIT, KLF4, KLHL15, KLHL32, KLHL6, KMT2A, KMT2B, KMT2C, KMT2D, KRAS, KREMEN2, LARS1, LDLRAD4, LEF1, LIFR, LIPI, LRP1B, LRP6, LRRK2, LTK, LUM, MACROD2, MAF, MAGI2, MAP2K1, MAP2K2, MAP2K4, MAP3K1, MAP3K2, MAP3K20, MAP3K5, MAP3K7, MAP3K9, MAP4K3, MAPK8IP1, MCTP1, MDM2, MDM4, MECOM, MED12, MEF2B, MEN1, MET, MGA, MGAT4C, MITF, MKRN2, MLH1, MOB2, MPL, MRAS, MRE11, MTOR, MUC12, MUC16, MUTYH, MYB, MYBL1, MYBPC1, MYC, MYCN, MYD88, MYH9, MYO16, N4BP2L2, NAALADL2, NAV3, NBN, NCOR1, NF1, NF2, NFE2L2, NFE2L3, NFKBIA, NFKBIE, NIPBL, NLGN1, NLGN3, NLRC5, NOTCH1, NOTCH2, NOTCH3, NOVA1, NPM1, NRAS, NRCAM, NRG1, NRXN3, NSD1, NSD2, NT5C2, NTRK1, NTRK2, NTRK3, NUP93, NUP98, NUTM1, NYAP2, OLFML1, OR4K2, OR5L1, PAK3, PALB2, PALM2AKAP2, PAX3, PAX5, PAX8, PBRM1, PCBP1, PCDH11X, PCDH9, PDGFB, PDGFRA, PDGFRB, PDK1, PDPK1, PDS5B, PGM5, PHF20, PHLPP2, PIK3CA, PIK3CG, PIK3R1, PIK3R2, PIM1, PKD1L3, PKHD1, PLAC8, PLCG1, PLCH2, POLD1, POLE, POLQ, POLR2F, POT1, PPM1D, PPP2R1A, PPP6C, PRDM1, PRDM16, PRKACA, PRKAR1A, PRKCA, PRKDC, PRKG1, PRSS1, PRX, PTCH1, PTCH2, PTCHD4, PTEN, PTK2B, PTPN1, PTPN11, PTPRD, PTPRK, PTPRQ, PTPRT, PXDNL, PYDC2, RAB27B, RAC1, RAC2, RAD21, RAD50, RAD51C, RAD51D, RAF1, RARA, RASA1, RB1, RBM10, RBMS3, REL, RELA, RET, RGS7, RHEB, RHOA, RHOT1, RICTOR, RIT1, RNF43, ROR1, ROR2, ROS1, RPL22, RPL5, RPTOR, RRAS, RRAS2, RUNX1, RUNX1T1, SCRN1, SDHA, SDHB, SDHC, SETBP1, SETD2, SF3B1, SGK1, SH2B3, SHH, SHOC2, SIN3A, SLC1A1, SLC22A10, SLC5A5, SLC7A8, SLC9A7, SLCO1B3, SLITRK6, SMAD2, SMAD4, SMARCA2, SMARCA4, SMARCB1, SMC1A, SMC3, SMG7, SMO, SNTG1, SNX31, SORL1, SOS1, SOS2, SOX10, SOX17, SOX9, SPEN, SPOCK3, SPOP, SPRED1, SPRY4, SPTA1, SRC, SRPRB, SS18, STAG1, STAG2, STAM2, STAT3, STAT4, STAT5A, STAT5B, STAT6, STK11, SUCO, SUFU, SUGCT, SUPT3H, SUZ12, TACC1, TAF1, TBC1D32, TBL1XR1, TBX22, TBX3, TCF3, TCF4, TCF7L1, TCF7L2, TCL1A, TENT5C, TERT, TET2, TFE3, TFEB, TGFBR2, TLE2, TLR4, TMPRSS2, TNC, TNFAIP3, TNFRSF14, TNKS, TNKS2, TNNI3K, TOP1, TOX3, TP53, TP63, TRAF7, TRPM1, TRPM3, TRRAP, TSC1, TSC2, TSHR, TSHZ2, TSHZ3, TXNIP, U2AF1, UGT1A4, UGT1A5, UGT1A6, USP6, USP7, USP9X, VAT1L, VEZF1, WAPL, WDR17, WDR59, WRN, WT1, XIRP2, XPO1, XRCC2, XRCC3, XRCC5, YAP1, YWHAE, ZBTB32, ZFHX3, ZFPM2, ZMYM3, ZNF2, ZNF217, ZNF276, ZNF668, ZNF69, ZNF703, ZRSR2
Column: 41467_2025_65687_MOESM9_ESM.xlsx-TableS5-Unnamed_1

Paper: PMC12660313 (part 2 of 4)
